Paper: PMC11831356
Gene lists read by software from the paper's tables and supplementary files (Rummagene). Names were converted to human gene symbols, whatever the organism studied; row order is not kept.

Column: AMS-20-6-184128-s1.pdf-1-Unnamed_7
Genes (9): BNC2, GOLGA8M, LRFN2, LRRC27, PTGFRN, SH3RF1, SLC2A13, XK, ZMAT4

Column: AMS-20-6-184128-s1.pdf-2-RTN4
Genes (16): AKNAD1, ALDOB, CACNA2D3, F13A1, ITPR2, KIAA1549, MET, OSBPL1A, PLXNC1, RALGPS1, RFX3, SNX3, TAS1R2, TBC1D5, TTC13, XK

Column: AMS-20-6-184128-s1.pdf-3-CNTN5
Genes (18): ADK, ALDH1B1, ANKS1B, DOCK8, H3-3B, HKDC1, HSD17B3, INSR, MACROD2, MAP3K19, PDSS2, PRH1, SEMA6A, SLTM, TFAM, WWOX, XK, ZFPM2

Column: AMS-20-6-184128-s1.pdf-4-EPDR1
Genes (12): CACNA2D1, COLEC11, FAAP100, GLYATL3, ICA1, KCNQ3, PLCB1, RALYL, SLC16A9, SLC22A5, SPEF2, XK

Column: AMS-20-6-184128-s1.pdf-5-NA
Genes (15): ADAMTS12, CLEC1A, DMGDH, DSE, ERCC5, FSHB, IFT54, LILRA4, MEX3C, NOLC1, NRG3, PDCD5, SRGAP1, STK32C, XK

Column: AMS-20-6-184128-s1.pdf-6-TBC1D1
Genes (8): DPP6, EXOC4, GXYLT2, HS1BP3, KAZN, SIRT3, UBASH3B, XK
